Source: Rummagene, which extracts columns of genes from supplementary tables. Genes are given as human symbols even where the study used another organism, and not in the table's order.

Genes (10): AHNAK, ANK3, CSRP1, HNRNPU, ITGB4, NFASC, PLIN3, RBM14, SYNPO, WNK1
Column: v1.xml-Table_1-Protein

Paper: PMC5647145
